Paper: PMC11491812
Source: Rummagene, which extracts columns of genes from supplementary tables. Genes are given as human symbols even where the study used another organism, and not in the table's order.

Column: joces-137-261732-s1.pdf-10-Gene
Genes (9): RPL13A, AKT1, SCN1A, ADIPOQ, CEBPA, BGLAP, RUNX2, FABP4, CDK2
